Paper: PMC5740896
Source: Rummagene, which extracts columns of genes from supplementary tables. Genes are given as human symbols even where the study used another organism, and not in the table's order.

Column: 12862_2017_1115_MOESM1_ESM.docx-1-Gene
Caption: were collected across Honduras and northern Nicaragua by JHT and colleagues between 2005 and 20**1**  Localities, samples, and GenBank Accession numbers for sequences used in this study. Taxa are identified by the genetic lineage they were recovered as in the phylogenetic analyses. Appendix 2. Primers and cycling parameters used in this study. Appendix 3. Additional ND2 samples and GenBank Accession numbers used in analyses of ND2-only data. Appendix 4. Models of nucleotide substitution as determined by PartitionFinder. Appendix 5. Uncorrected pairwise distances for each loci and overall, by recovered lineage. (DOCX 59 kb)
Genes (5): BDNF MT-CO1 MT-ND2 PRLR PTPN12
